Paper: PMC3848198
Source: Rummagene, which extracts columns of genes from supplementary tables. Genes are given as human symbols even where the study used another organism, and not in the table's order.

Column: fnmol-06-00045.nxml--Gene
Caption: Table **1**  Trinucleotide expansion diseasesATN1FMR1FXNHTTJPH3DMPKATXN1ATXN2ATXN3CACNA1AATXN7ATXN8PPP2R2BTBP
Genes (14): CACNA1A DMPK ATXN3 FMR1 FXN TBP ATXN1 PPP2R2B HTT ATXN8 ATN1 JPH3 ATXN2 ATXN7
